Paper: PMC8756545
Source: Rummagene, which extracts columns of genes from supplementary tables. Genes are given as human symbols even where the study used another organism, and not in the table's order.

Column: main.nxml--Signature_abbreviation
Caption: yet been identified or had not been previously included in the EpiSign multiclass classifier (**Table 1**)  List of episignatures and their corresponding syndromes and genes or genomic regionsATRXKAT6ACHD8TET3SMARCA2PHF6DNMT1CHD7Chr16p11.2 deletionARID1B; ARID1AARID1B; ARID1A; SMARCB1; SMARCA4; SMARCA2SMARCA4SOX11EED; EZH2NIPBL; SMC1A; SMC3; RAD21Chr21 trisomyKMT2BCHD2SRCAPYY1KAT6BADNPChr5q35-qter duplicationDNMT3BZBTB24; CDCA7; HELLSSETD1BKMT2D; KDM6AKDM2BKDM4BEHMT1KANSL1SETD2CREBBP; EP300FAM50ASETD5KMT5BBRWD3ZNF711UBE2ASMSKDM5CYARS2Chr22q13.3 deletionHIST1H1EPQBP1CREBBPEP300NSD1DNMT3AChr22q11.2 deletionKMT2AChr7q11.23 deletionChr7q11.23 duplicationChr4p16.13 deletion
Genes (34): ATRX, BRWD3, CHD2, CHD8, CREBBP, DNMT1, DNMT3A, EP300, FAM50A, H1-4, KANSL1, KAT6A, KAT6B, KDM2B, KDM4B, KDM5C, KMT2A, KMT2B, KMT5B, NSD2, PHF6, PQBP1, SETD1B, SETD2, SETD5, SMS, SOX11, SRCAP, TBX1, TET3, UBE2A, YARS2, YY1, ZNF711

Column: main.nxml--Underlying_gene_or_region
Genes (39): ADNP, ATRX, BRWD3, CHD2, CHD7, CHD8, CREBBP, DNMT1, DNMT3A, DNMT3B, EHMT1, EP300, FAM50A, H1-4, KANSL1, KAT6A, KAT6B, KDM2B, KDM4B, KDM5C, KMT2A, KMT2B, KMT5B, NSD1, PHF6, PQBP1, SETD1B, SETD2, SETD5, SMARCA2, SMARCA4, SMS, SOX11, SRCAP, TET3, UBE2A, YARS2, YY1, ZNF711

Column: mmc2.xlsx-Table_S1_samples-Supplementary_Table_1_List_of_samples_used_for_the_19_new_episignatures_indicates_information_not_available_predicted_from_methylation; mmc2.xlsx-Table_S2_controls-Supplementary_Table_2_Control_cohort_sizes_used_for_each_episignature; mmc2.xlsx-Table_S3_probes-Supplementary_Table_3_List_of_probes_used_for_the_19_new_episignatures
Caption: or had not been previously included in the EpiSign multiclass classifier (Table 1 and **S1**)  Document S2. Tables S1–S3
Genes (14): CREBBP, EP300, FAM50A, KAT6A, KDM2B, KDM4B, KMT2B, PQBP1, SETD2, SOX11, TBX1, TET3, YARS2, YY1
